Paper: PMC12270254
Source: Rummagene, which extracts columns of genes from supplementary tables. Genes are given as human symbols even where the study used another organism, and not in the table's order.

Column: btaf181.nxml-Table_1-Gene
Genes (17): CD34, CEACAM7, COL1A2, E2F5, EPO, FGFBP1, GATA6, HBB, HOXA4, HSPA1A, HSPA1B, LIF, LYZ, OSM, PLAT, REN, SFTPA1
